Gene lists read by software from the paper's tables and supplementary files (Rummagene). Names were converted to human gene symbols, whatever the organism studied; row order is not kept.

Genes (5): C2, C3, C4A, C5, C6
Column: CHEM-31-e202500685-s001.pdf-6-C1

Paper: PMC12238912
